Paper: PMC13527538
Gene lists read by software from the paper's tables and supplementary files (Rummagene). Names were converted to human gene symbols, whatever the organism studied; row order is not kept.

Column: v1.xml-TABLE_1-Target
Genes (7): TYK2 KDM6B EZH2 BTK EP300 METTL3 HDAC9
